Gene lists read by software from the paper's tables and supplementary files (Rummagene). Names were converted to human gene symbols, whatever the organism studied; row order is not kept.

Genes (157): AGO1, ACTR1B, ACTN2, COX5A, ADD2, AP2B1, DGKA, EWSR1, EBF2, EZH1, DYNC1H1, AP4E1, ABR, CCT7, RAB5IF, APPL1, CIITA, CENPB, MXD3, COL18A1, ATG9A, CEP152, H2BC13, CBFA2T3, CHD3, MICU2, TRMO, SCAMP5, CDK1, DUSP4, ARG2, CDK3, RTCB, ARPP19, CACNA1S, ATF2, COL9A2, DYNC2LI1, SMIM14, DBT, ARTN, EEF1G, CAPN7, PCSK5, FASTKD1, IER3, APTX, CDC25A, AGTPBP1, BLNK, APOA2, MGRN1, DCTPP1, BCAT2, INSIG2, CD36, DDX23, KDELR1, CCNE2, ADRA1D, ATG2A, BUB1, CACNA1E, H2AC6, AKR1C2, ANKZF1, ANP32E, ID2, ADAM19, CAND1, AIMP2, CD40, ACOT13, CCR1, APBB1IP, CSF1, FGF18, ARFRP1, ERAL1, ATXN7, DLD, ATG3, CHAF1A, CACNG3, DYNLRB1, C11orf68, ACVRL1, ARHGDIA, CD2BP2, GOSR2, CHCHD3, BLK, CPNE1, ANXA3, BAG3, ADIPOR1, ACTR8, ADRB2, ADORA1, HNRNPD, BMPR2, APOC3, AP4S1, CLN3, CRABP2, DCK, AMOTL2, CDK10, AGXT, HSD17B11, ACP1, ATP5PB, AGO4, AGT, ALB, ARHGAP5, ARID5A, CDK12, CDH15, EEF1B2, ATP5F1B, ADCY7, BTG1, ATIC, ASCC2, BAHCC1, AKR7A2, ATP2A2, CALML5, AP4M1, AHCYL2, RTF2, B3GALT1, COX7B, ARRB2, F2RL1, DST, CDC42, CCDC47, CDKN1B, REX1BD, CANX, ATP5MF, CCNI, ABTB2, CHRNA1, CCNC, ANK1, FASTK, DLG4, AHR, C5AR1, BTK, ANG, ANKHD1, AP1G1, ANKRD11
Column: srep17386-s2.xls-S4-Unnamed_4
Caption: Supplementary Tables

Genes (157): ASPSCR1, F2RL3, GCN1, CD8A, DCTN2, B4GALNT1, FANCI, EFHD2, COG4, CCR9, EIF1, APRT, CCNT2, COL9A3, APOA4, ADRA2A, BAZ1B, ALDOC, NOC4L, EID1, ATP6V0A2, ARID4A, TSC22D1, APH1A, CDK5RAP1, EMX2, BTG2, ADSS2, CTH, DNMT1, CHRNG, AFG3L2, AHSG, APBA3, COX6C, CCL22, AMIGO2, CBFA2T2, PPME1, COL4A1, APBB3, ACP5, ATP6V0D1, HSPA6, EGLN3, GATA6, BANP, AGO2, ANP32A, BUB1B, POLL, MXD4, C1RL, CDKN3, CHMP1B, APOBEC3B, DHX9, COPS7A, ATM, BLOC1S1, CDH2, DHX40, DDB2, CRTC1, CHMP1A, ATF4, NAGK, APC2, CCNL1, CHD9, HSPB3, CHMP6, GNPDA1, ASGR1, EEF1D, CES3, ARIH1, ACTR8, ATG4B, ATF3, CCDC59, CCND1, ANAPC1, HOOK2, EIF3A, CHCHD2, CASP4, GSTA1, ETFA, ADAM15, AKR1C3, EDAR, DEFB1, ANKRD1, COPE, ASB6, ATP6AP1, ATP6V1G2, CSNK2A1, CDKN1A, ERLIN2, TFEB, DYRK1A, CDK2AP2, ALDH6A1, CD2, ARHGEF1, CTNNA1, DCLRE1C, ANKS1A, ID3, CARD8, CABP1, AKAP8, DGKI, FASTKD2, BDNF, CMKLR1, B3GAT3, CEBPE, C1R, BHLHE40, BRMS1, BRD8, ARL4A, STXBP6, BBLN, ALOX5AP, ATP6V0C, CD93, CSF3R, CDC5L, DDX46, KDM6A, AP2M1, BMS1, C3, GALT, CLDN16, PRKAR1A, DEF6, CDH9, CSTF2T, KIF4A, CBY1, CD46, CCDC186, AP1G2, ATG2B, DUSP9, AK2, MIA2, ATP6V0E1, ATP5PO, AP3B2, EIF5A2, C2CD2L
Column: srep17386-s2.xls-S4-Unnamed_5
Caption: Supplementary Tables

Genes (159): CREB3, DNMT3B, BPNT1, ATPAF2, GMCL1, DENND3, ANGPTL4, BIRC2, BDKRB1, CEP290, CCL22, CSF3, ANGPT2, ALDH3A1, GTF3C4, AMD1, KIFC1, ANXA1, AVPR2, AKR1C3, LSM14B, HMGXB4, SYT1, ASF1B, DCAF7, EIF3E, CITED2, HMGN4, ATF4, ARHGEF2, BRD8, CDC16, CDK11A, CTNNBL1, LGALS3BP, ITGB1, CUL9, APEH, CCR7, DCK, ATP6V1G1, DCAF17, ATF1, CAMTA2, CLDN5, DLK1, BMP4, BCL7C, COCH, CFAP68, EIF5B, APEX1, CXCR3, DNAJA3, CFL1, BIN1, GYPC, CAMSAP1, CARD10, ADRA1D, BOLA1, CLSTN3, NES, PPP2CA, IFI16, IRF2, AKAP1, LAMA2, ATRN, COL4A2, DCP2, PHAF1, HOXD1, CCNL2, DOCK10, ATXN1, CAV1, IARS1, PTGES2, ASGR2, MB, APOB, APOA4, BTF3, HNRNPA1, CDR2, MYG1, DDX5, C4BPB, AP2S1, EXOC1, H2BC5, CD70, ASL, CRADD, COMT, ATMIN, FYB1, COL7A1, AFF4, EIF3D, C1S, CLEC11A, CHORDC1, CHIC2, EFNA4, ANTXR1, ILK, CCL20, CRYAB, CMTR1, ARL5A, TUBA1B, CA4, FLAD1, CHRNB2, SGPP1, HAUS5, ARID1A, FICD, APOC1, DDX47, CYTH2, EXOSC2, IFNGR1, RANBP9, DYRK3, EYA2, GIT1, DYRK1B, LIMS2, ATXN2L, ALDOA, CEP170, CCS, ATG7, C1GALT1, BANF1, DCAF15, DIP2A, ATP6V1F, EN1, DVL2, CENPQ, CCND2, CLU, AMPD3, ETV5, GTF3C3, ARHGAP4, ASAP2, CLPB, CGGBP1, ELMO1, CCR6, F5, FBXO28, BCAT1, PIGO
Column: srep17386-s2.xls-S4-Unnamed_6
Caption: Supplementary Tables

Genes (159): MACF1, CDK13, H2BC9, EFNA5, COX5B, MVK, ALPL, MSC, DR1, WFS1, KIF24, DDX54, CNOT3, ARL15, BCL3, ERI3, ITGB3BP, DPF1, BRD9, MCUB, AQR, EPS8L2, WDCP, FAM171A1, AGPAT4, INTS1, EN2, BCAR3, HINFP, COX4I1, BCS1L, TUBB2B, MAST4, BTRC, MEST, CD19, IL21R, IFRD2, NAT10, CALD1, DENND4A, BSDC1, CCND3, CHEK2, CSK, GALNT1, ESS2, EXOC3, IDH2, NAP1L4, ARAP1, MDN1, RFWD3, PDS5A, CSNK1D, CCN2, CNN1, ASPM, RAB35, COL16A1, HARS2, EXOSC5, ASAH1, DOCK9, CSE1L, CHRNB1, ADA2, FOSL2, ARID3B, CDC20, CD82, EED, DDX49, CSPP1, HNRNPA2B1, ATR, FXN, CAP2, FGA, CNGA1, UTRN, ATP6V1C1, CCL27, CLGN, BTF3, CHMP7, EMG1, APOC2, BMP1, TXLNA, ATF7, AREG, CD69, ATG16L1, SINHCAF, HAPLN1, CLTC, ANKRD27, CAMK2N1, CCNK, FHL1, ATXN3, NCDN, HLA-A, CALR, ARFGEF2, ARPC5L, FNBP4, FCMR, MYB, SPAG5, DCP1A, EIF3E, BCCIP, CENPA, CIAO1, BMP6, CDC5L, LUC7L, E4F1, CRLF1, CALCOCO1, INTS8, CADM1, SAFB, PPP2R1A, B9D1, EIF4A3, F2R, CYTH4, FXYD2, CUL4A, AGAP1, CNNM3, DIDO1, CLCN7, EIF3F, CPNE7, SLC35F6, ATP5IF1, HOXA10, DYNC1H1, AZIN1, MEAK7, AP1S2, ARID5A, LLPH, BCKDHA, CTSD, CDK7, ATP2B1, CCT4, BFSP1, HELZ, BATF, CALB2, ARID4B, FCGR2A, LMNA
Column: srep17386-s2.xls-S4-Unnamed_7
Caption: Supplementary Tables

Genes (158): C8G, DRAP1, CBX8, FKBP4, CYTIP, DOK3, DEAF1, CD99, FHL2, EIF3M, DYNLRB1, DRD2, CDT1, BMPR1A, INTS12, GALR1, CLTB, RAC1, APOC3, ARHGAP19, BST2, EXOC6B, GOSR1, BLVRB, GRSF1, APOH, LUC7L2, IL2RG, PCYT2, CHPF, IPO4, DCPH1, COX7A2, DCLK1, DMTN, MMRN1, ENTPD6, DOHH, CLTCL1, MRPL48, ARHGEF18, HSF4, ECT2, FA2H, AVEN, DEXI, DLG3, BCCIP, DDR1, MEIS1, ARNT, CSTPP1, DEK, DDX42, BLZF1, RTCB, CD34, KCTD13, CLN3, MED4, COL1A1, DUSP12, HCFC1R1, VAMP2, MRPS15, CREM, ZNF239, SFRP1, TFAM, COPZ1, EIF3K, DGCR8, BCL2L13, PUS7, EVL, FIG4, HOXA2, KIF1B, FGR, EHMT1, CDH11, PPP1R10, EXOSC9, DECR1, APOC1, CD38, LAS1L, DOCK4, CDKN2A, CUEDC2, CDH3, EIF4E2, NPM1, RMDN3, CACYBP, CCT5, CFAP68, CNOT7, GPRASP3, C2CD5, ARMC6, H2BC12, UBAP2, PPP2R3B, DNAJB1, COPS2, HNRNPK, GIPC2, DCTN5, BBS4, ARVCF, RAD21, AICDA, CAPZB, MYO1F, CBX3, C2CD2L, HLA-B, EGFL7, ARSL, PELI1, DCN, ATXN1, LYPLA1, CHI3L1, MAP2K1, BANP, DCP2, FANCL, AURKAIP1, EPS15, GABPB1, BCKDHA, CD226, ZFTRAF1, AURKA, CTTN, ARF6, BPTF, ARL3, MYL12B, EPHA4, CADPS, GNAI2, CYBA, PAAF1, BCL6, CCT8, CUL2, FGB, KIFC3, TUBA1C, MYF5, CWC25, IL1B, DPYSL2, RNF126, LRRC61
Column: srep17386-s2.xls-S4-Unnamed_8
Caption: Supplementary Tables

Genes (153): EBI3, DLX2, RBM28, EPN3, EAPP, HEXIM1, RBBP5, EHMT2, RHOH, DNMBP, CKB, EPB41, FGG, RPL10, BLM, CYBC1, NDRG2, IFITM3, CRTAP, HAGH, GCHFR, CDX2, MYF6, DMTF1, HNRNPR, DYNC1LI1, TIMM44, MTMR6, CD244, ASAP2, CALCR, DNAL4, CEP63, GNG3, CORO1A, EIF4G1, DDX27, CAMLG, MAPKBP1, IRF1, HOXB13, BRD2, SMC1A, GGH, FECH, FDXR, BCAS2, FCMR, MRPS7, PFKFB3, DSN1, MAFG, CACNA1B, DUSP4, BSG, EDC3, LONP1, RNF167, FANCA, MED8, COX7B, ELF3, EID1, TRIM10, BCAS1, FBLN1, LAMA3, AQP3, CAPZA1, H2BC21, DHX16, HNRNPH3, DDX51, CRYZ, ARK2N, PSMC2, FUCA1, CXCL2, FRG1, GATD3, GAS7, ARID3A, COPB2, DYNC1LI2, EDAR, EIF3B, APOC2, COL1A2, FAM193B, ARPC3, FKBP5, INTS3, EIF2AK3, CLIC4, KIDINS220, DDX31, CASP10, CACNG3, C8B, DNAJC7, FZD2, GTPBP4, GM2A, CDH5, LTBR, COL17A1, MFN1, ARFGAP3, ERBB2, BPGM, LGALS9, MRPL16, GLYR1, NIF3L1, COPS4, NLE1, AURKB, CAMTA1, APC, BAK1, BCL7C, CD48, HLA-C, C6orf47, MYH10, IMP4, GNAZ, DHRS1, EXOSC5, C4BPA, ERF, CS, BRMS1, ARL6IP5, PRPF8, CA11, EIF5A, CEP57, CDO1, DARS1, CDKN1C, NAPG, NDUFS1, CNN2, CDC5L, LIPE, FASTKD5, CCT3, BNC1, ENC1, TNXB, CTNNB1, PPP2R5A
Column: srep17386-s2.xls-S4-Unnamed_9
Caption: Supplementary Tables

Genes (153): SLF2, CDC42EP2, CLDN5, KLHL3, MAN2A2, DNASE2, DKK1, GNAI3, ELAVL1, COX7C, NUDT18, GYPC, EFHD1, EDC4, PHAF1, PPP2R5B, INTS5, CAPNS1, FKBP1A, DSP, CIZ1, CPSF1, CEBPB, CAV3, CA9, C1QTNF1, NCAPD3, EPS15, SELPLG, PTBP1, CD79A, FANCG, SLC4A2, FLT4, LIPG, FMOD, CBL, COL8A2, MAP3K7, H2AC11, RNF19A, LCMT1, HPN, CDK5RAP2, ARID4A, HDAC11, CUEDC1, EBF2, STAG1, MAG, EIF3D, MAD2L1, GTF2H3, BZW2, FGFBP1, ASXL1, GGA1, UQCC1, COTL1, EIF4G2, LRPPRC, EIF2B1, FBXL8, JMJD1C, BCL2L1, GSTP1, IGFBP3, ERG28, EHD2, EPB41L1, VWF, RCAN2, PSMC4, MYOG, ARPC4, LTB4R, GYPA, DNAJC2, HLA-E, HCFC1, OXSR1, B4GALT1, GNG7, ICOS, RPL10A, BRCA1, ARTN, ECHS1, COL3A1, MGST3, CHD1L, CALB1, FDXR, E2F4, CDKN2A, SUPT20H, CDC73, GPRIN2, DCAF8, EXOC2, MPDU1, CXCL5, POU4F1, CEP152, NGRN, PLCB2, ARHGDIB, BSCL2, CYLD, HOXB6, TRAPPC14, RETREG2, BAX, TRIO, COPS6, CFAP68, COX11, FAM50B, MAP2K2, ATP6V1D, DNAH7, ASL, CES1, HNRNPU, CLCA2, EPB42, GJB1, DXO, DAD1, DHX58, MYL6B, HIP1, NGFR, LDHB, FARP2, NDUFB5, CDIPT, GPX2, MRPL20, DDOST, GTPBP3, CHKA, NOL12, DDX1, FAF1, ESR2, KYAT1, MRPL58, ARHGAP32, CBS, PBLD, FEM1B, ECSIT
Column: srep17386-s2.xls-S4-Unnamed_10
Caption: Supplementary Tables

Genes (150): RNF216, IL7R, HNRNPDL, GTSE1, MMS19, ITGA7, NGB, EML3, DDX27, CCDC71, EEF1D, CEBPG, EGLN1, CNDP2, IL13RA2, TCF12, BBC3, DMTN, NR2F1, LY9, PSMC5, MRPL44, ESRRA, MAP3K3, BAG5, CDK11A, GATM, HSPG2, EIF2B2, C9orf78, FBXO5, CSNK1A1, STAG2, FOXF2, MAP2K3, HSPB2, HOXB7, TMEM259, PPP2R5C, CD79B, UTP18, EIF4A1, DYNLT1, MAPK13, IRF9, FUS, DGCR6L, CORO1C, GLS2, RIBC2, HRH3, COL4A1, GATAD1, POLR2A, CBLB, SF1, UNKL, XCL1, DSTYK, HS1BP3, GIPC1, ING4, H2BC17, ARPC5, FAT4, NID1, ARRB2, CCL1, P2RX6, ITGA6, CES3, RPL11, GOLPH3, FBXO22, FEM1C, MYO1E, PRUNE2, EML2, BRIP1, FNTA, FAM124B, MAGED2, GABPA, ST8SIA4, ARHGEF7, AXL, CCK, INTS7, EXPH5, GPKOW, CYTH4, FAM32A, CRTC1, CDH1, ETV3, CPAP, CORO2B, CFB, FDFT1, PLAC8, MLF1, LSM2, GABRB3, IGFBP6, EPN1, CYP1B1, RGS13, FLOT1, CCL13, CHD4, NCAPG2, MARF1, PRMT2IP, CAND2, NAV2, NDC80, BIRC5, DCXR, PRKACB, CPSF4, COIL, POLL, CDK4, NUP205, GPRC5C, DHDDS, GALNT10, MYL4, MRPS31, COPS7A, LAMC3, YBX3, ERF, AVPI1, CEP72, PRORP, MPHOSPH6, DDX17, FOXRED2, NCAPD2, EFHC1, MRPL28, FEN1, POLR3G, CLN3, ASPH, BUB3, CKS1B, CXXC4, RB1
Column: srep17386-s2.xls-S4-Unnamed_11
Caption: Supplementary Tables

Genes (149): CRBN, HAUS2, NACA, CXCR4, CCR10, LSM3, GAPVD1, CDC14A, EHF, C1orf174, MRPL12, GATC, C4BPA, SF3A2, TCAF1, ZNF175, MSX1, MICU2, GATAD2A, GART, RACK1, CCDC88A, BCL2, FDPS, ERCC5, NAB2, HMGA2, ETV7, CAD, CFDP1, MON1B, SDC2, TINF2, ITSN1, INPP5D, HOXB8, DUSP1, NDUFA6, EIF2B3, DFFA, MAP3K4, RSRP1, ASB7, EIF1B, CRYBB1, DKK3, OBSL1, CPS1, RNF6, KIF2A, LYPD3, DLX4, MLF2, CPSF7, FLCN, RPIA, EPS15, C10orf88, DBI, CLDN1, EPN1, KLF10, GPN3, FLOT2, FKBP2, KLF3, IPO5, PPME1, COX5A, INTS8, NFKB2, GNAS, ATF2, SLC1A1, ITGA2B, TBC1D17, TCF3, BAZ1A, FARSA, BCL10, DDIT4, NFIC, ENDOG, LYL1, ZNF143, FOXM1, CHD7, ITGA8, LRRC41, CANT1, GUCY1A1, DCAF6, CRYBA2, PDXDC1, PTPRF, NCAPG, GPBP1L1, NID1, EGLN2, CHFR, GATA4, FASTK, KCNAB1, CD5, PRNP, CHGA, CDK5RAP3, CALML3, CXCR1, GUCY1B1, IPO8, PSMD1, TIMM10, DNAJC11, ITGB8, COASY, SPDL1, CNIH4, NDC1, MLST8, CREB5, LAP3, BAMBI, PUM1, COL5A1, NONO, PPP2R5D, SETD5, PSMG2, DCTN4, EPB41L2, FNTB, NR2F2, CYTIP, GNAO1, EIF4B, LETM1, GRK4, PTPRK, EPAS1, ATF6, NEK2, RPL12, PNKP, GPX1, CREBZF, RNF220, NUCB1, LPP
Column: srep17386-s2.xls-S4-Unnamed_12
Caption: Supplementary Tables

Genes (148): CNOT6, GRIA1, EFEMP1, PPIC, RNF31, GSDME, LAT2, KRT17, DOCK10, GBF1, LSM4, PEX10, CEBPB, HOXD10, DDIT3, ENTR1, MRPS35, TANK, OAZ2, NTAQ1, DPM1, EXOC1, PFKFB3, BCL2A1, PSMD13, LAPTM4A, PLCB1, EVI5, EIF4H, PTPN12, HIRA, TOGARAM1, DHDDS, MRM1, NDUFA8, IRGQ, RNF34, TCEA1, PDPN, SF3B5, EXOC6B, MRPL3, C5, DHX8, CAB39L, NAMPT, NARF, GDI2, ITPKA, RPL13A, RIGI, ENOPH1, ZNF184, PSMB6, CRY2, SETBP1, ERG, LRRC32, ASCL1, DEGS1, TSPAN12, MRPS34, RRBP1, DCAF11, CARM1, CDC25C, THRAP3, MGST3, MTMR9, COL6A1, CYTIP, PEX1, ING3, ENO1, NAPA, IL6ST, DNM1L, CDKN2D, SNU13, POLQ, ETFA, CPN1, FOXA1, IDH1, PTPN2, PHC3, DIO2, GSS, ATP6V1B2, GLI1, TSPOAP1, MYO7A, KIF15, ZCCHC8, CDH10, CRH, RAB40C, DKKL1, LSM5, BRINP3, POLG, POLD1, GLRA1, GDF15, HAND2, CCDC106, LARS1, IRF3, MAPK6, CDC45, SF3A3, GABARAP, CAB39, CCDC86, JOSD1, ESYT1, FRAT2, DNM1, GMEB2, NDUFAF4, LILRB1, IDH3B, CCNT1, DAXX, SACM1L, CD22, RBM3, KHDRBS1, GPX4, GINS2, DDX1, DCAF10, MAP3K6, ACKR3, GRAP2, DOT1L, UQCRC1, CIAPIN1, CLDN6, EIF2B4, BCR, BLCAP, RPL41, HOXB5, HEATR6, DCAF13, MAML1, GUCA2A
Column: srep17386-s2.xls-S4-Unnamed_13
Caption: Supplementary Tables

Genes (142): GYPB, ETS1, CDC6, POFUT2, DIAPH3, KPNB1, RASSF7, DNAJB2, LRP6, HOXA10, PLAG1, DPM3, GRB14, RNF43, IQCE, FLRT3, CD164, EPM2AIP1, DHCR24, SLC25A10, KLF13, N4BP3, RPL14, MINDY1, CSDE1, PLA1A, ZNF331, CMTR1, NEU1, CNPY4, NOD2, LCK, SLC25A38, CA4, ERG28, GUCY2C, ORAI2, CFP, COL6A2, SCNM1, GPN1, FOXA2, CHMP2A, LMO2, SPRY4, PPFIBP1, CISD1, DPYSL3, GRIK3, ICMT, MAPK1, CCNO, CAP1, CRCT1, DNAJC8, PGD, SKA1, HOXD11, BZW1, EGR1, CEP350, KAT2B, SHARPIN, FIP1L1, NAV3, TNF, PDIA3, MRPL11, BCL2A1, HSPBAP1, PMVK, MACROH2A2, KDM4C, RIPOR2, NDUFA9, DGAT1, GRN, GPAA1, PARN, MAPKAPK3, DOK3, CBX4, EAF2, MTUS1, NPC1, LPAR2, DDA1, PSMD3, CDC14B, RBPMS, BMX, TGFB2, GOLGA1, EIF2B5, NOP53, DOHH, SNRNP200, CSNK1E, CDK5RAP2, RNMT, FASN, DAP3, FLI1, MON2, DHX38, RARA, JOSD1, PIGC, PRKAG2, NOP56, TINAGL1, CDH9, KCNAB2, PFN1, DUSP5, FARP2, CYRIB, CDK5, KBTBD4, PADI2, FABP1, NDUFB6, TTF2, ERP29, NUBP2, CD320, SH3YL1, IRF5, LSM7, DLST, GNAI2, LCAT, GLA, PTAFR, HGS, FAM53C, BCL2L1, SIK2, DDX18, ELMO2, PEF1, MRPS14
Column: srep17386-s2.xls-S4-Unnamed_14
Caption: Supplementary Tables

Genes (135): FBXL18, IFT38, DYNLT3, KIAA0513, MTCH2, CDC42BPA, PPM1B, RAB1B, RAB11A, GMPPA, CC2D1A, SPATA20, CNGA3, PTHLH, DBP, DHX9, CLIC1, BSN, LUC7L3, OLFML3, TENT5C, EIF2S1, THOP1, TNFRSF12A, METAP2, FLG, PTPRU, COL6A3, RGS20, WASHC3, FOXK2, CADPS2, DET1, BCL2L10, DDX21, PSTPIP1, KLF11, CORO7, EGR2, FOXJ3, POLM, PLEK, GPRIN2, PIP5K1A, NFX1, RNF5, SRPX, KIF25, HDAC1, MKNK2, HRAS, GLUD1, MCRS1, ITPR1, CKM, IFT57, SMUG1, HOXD13, MACROD1, BHLHE41, PDXDC1, PLG, ENY2, FANCI, RNF7, LEPR, GATA2, MAN1C1, CDKN2C, GTF2A1, THBS1, CEP164, SNRPA, PHB2, MDH1, PADI2, PLTP, SEH1L, RAI14, MAPK14, LPXN, INVS, DNAJB6, RANGAP1, EBNA1BP2, FTO, NPRL2, CLDN16, IL4R, KCNE4, INCENP, SRRT, NELFA, CHAT, DCAF16, PCID2, FRAT1, LRRC1, MRPL15, CUL5, GTF2H4, GSTA4, DUOX1, TRAPPC9, RHOBTB2, CDC7, EFNB1, PLOD1, PSMD6, DNAJA1, CD33, GP1BA, RPL15, FOS, EDN1, LZTR1, MBTD1, KATNBL1, FOXL2, FNBP1, FKBP14, GRB7, NAT1, GPR37, SOX17, CAPN2, MRM3, EIF4A2, MRPS2, SPC25, HOXA11, MAPKAP1, H2AX, DOCK9, DNALI1
Column: srep17386-s2.xls-S4-Unnamed_15
Caption: Supplementary Tables

Genes (136): PLPP3, MTF2, PSMD7, SLC39A6, MRPL40, SLC25A11, DDX6, CENPO, CNOT1, GTF2H1, PKN1, ORAI3, EIF2S2, PROCR, SNAP29, METTL1, XAB2, HLA-B, ELOC, C2, ESPN, HOXA5, OFD1, LYN, IP6K1, BCL2L11, LMO7, GNG11, PTPA, DCLRE1B, GPR183, CDCA4, E2F2, NRSN2, COL5A3, CDK20, CLIC2, MOG, PRR5L, ITGB1BP1, TXNDC9, HDAC9, HDAC2, SART1, TCERG1, H2AZ2, MED23, MRPL57, MLF1, G3BP1, FXYD3, DRC4, PDCD6IP, FTCD, FERMT1, SSUH2, POLR2C, DPP8, GAD2, GNAT1, NUP107, YAF2, NUCB2, EPS8L3, GNAI1, SLC1A4, CAT, CD55, CPLX2, EI24, GUK1, CLEC2D, HMGB1, HIPK1, MRPL16, DDX10, TCF7L1, CHD2, NCBP2, CD58, HERC5, PRF1, MLLT10, ENY2, MATR3, NAGPA, CDC37, ERI3, DNAJA3, SOD1, MED16, KCNN4, HMGB2, FBXW7, NME1, CELF3, PTK2B, HIF1AN, RPL14, SMCHD1, MATN3, NDUFA9, PMPCB, MTERF4, S100P, DDX50, FOSB, RPL18, TRAF3IP2, S100A9, ELAVL2, NEIL1, ECD, PLXNB1, TOLLIP, RGS12, FBXO22, CIRBP, GLO1, PLEKHA6, HOXD3, STARD13, HIPK3, EMILIN1, LGALS3, DAXX, DIAPH2, MEAF6, TIMM8A, GADD45B, CA12, SCAP, ROR1, GLOD4, TNFRSF17, QTRT2
Column: srep17386-s2.xls-S4-Unnamed_16
Caption: Supplementary Tables

Genes (134): CHGA, PSMB8, FBXL6, NCOA4, HOXD9, DVL1, HOXA7, CLIP2, CD59, ETF1, KEL, RPL19, POLR2E, HOXB2, U2AF1, DHRS2, MYCN, CA8, GCNT1, TRAF4, TLR1, HERC6, UPP1, ZNF273, PAICS, SGTA, MATN4, SIK3, ELL2, EMID1, CLK3, COPB2, IRS1, CLPP, H2BC15, GADD45GIP1, COG2, F11R, IMP3, CDCA8, DGCR2, HNRNPA0, EML4, MYL1, NFATC2IP, ENTPD5, MORC2, TCEAL1, UBE2G1, EIF2B2, H2AC4, CELSR3, DNAJB9, GEMIN4, DDR2, POLDIP3, MRPL17, PRPF3, NXT1, GTF2H4, GSPT1, HEBP2, CCL7, SLC25A13, COMMD4, ENSA, UBE2C, BCL2L2, MBNL1, SLIT3, CLASP2, NF2, NAE1, TACC1, NUP85, USP5, ZNF350, HOXA3, GLRA1, ENTPD1, TRIM32, CREB1, SERPINA5, SEC11A, RAB21, MDK, GJB3, HERC1, CHGB, HGD, NFKBIB, NUMB, SIT1, GSTP1, POLA2, MAPRE2, HMG20B, ITPR3, HSD11B1, CBLL1, E2F6, JMJD6, IRF3, TNFRSF8, GATA1, FOSL1, GIT1, TFAP2A, PRKACA, H1-1, TMEM214, PACSIN2, PCBP2, P2RY2, NARS1, EHD3, NME7, PSMD8, NUP133, C5AR1, TUFT1, NDUFAF4, PCM1, TIMM50, RPL27A, RBP4, KIF3B, ADGRL1, RPS6KA4, MACROH2A2, CEP250, MICAL1, PTPN11, RGS14
Column: srep17386-s2.xls-S4-Unnamed_17
Caption: Supplementary Tables

Genes (127): LSM2, CDC42SE1, CSTF2T, JPH2, CCAR2, GFM1, ECE1, PLXDC1, UBASH3A, DGKI, NFIB, ERMAP, DUSP10, ELOB, CIITA, HOXA11, HOXB13, GNA15, TMEM51, SKIC2, PRPF31, PANX1, COQ9, CHMP7, TXNL4B, MED15, HOXA5, VIM, MYNN, CKAP5, QRSL1, SERPINE1, FAF2, NEK3, CSTF3, GYS1, KLHL18, DYNC2H1, SCARF1, PCSK1, COPS6, PTOV1, NPDC1, PPP1R3C, TBK1, GSTK1, CLSPN, TRIP13, HOXA1, EFNA1, RSRC2, SLC27A2, CAPG, TNFRSF9, FABP3, RGS16, HCLS1, HOXA7, NKIRAS2, WDR45, SP1, HNRNPAB, MRPL18, CTNNBL1, ZWINT, PRPSAP1, SSH3, PODXL, PFDN5, ERN1, RLF, ING1, GATC, CRELD2, PPP4R3B, NDUFA13, USP14, CSPP1, MFGE8, RPL4, HOXC6, RPL21, IL6R, RIDA, HADHA, TSLIG3A, HDAC1, HBB, POLR1G, GNB2, ODC1, CASP2, SRRM1, COPS2, KIF23, METTL9, CBX5, PES1, U2AF2, EPHB4, MEIS2, KLRK1, BCLAF1, NUSAP1, NFE2, ETV4, HHEX, GUCA2A, H2AC25, POLR2H, OCLN, PSMF1, VPS16, LIN7B, TXNL1, FAP, FANCF, H1-5, IFFO1, TLR4, PCP4, MEF2C, RELN, FDXR, CENPE, NUP160, GALE
Column: srep17386-s2.xls-S4-Unnamed_18
Caption: Supplementary Tables

Genes (122): CCL16, JUN, PRPF4, PPIA, ICAM2, HDAC2, TNIP3, CTDP1, LEPROT, VPS33A, GATA3, OGT, ICAM3, EWSR1, COPS4, PLD3, HSBP1, PRIM2, ELOVL1, CENPF, EFNA4, MYBL2, UBAC1, SPINT1, VPS37C, NT5DC2, FGF21, CASP1, PI4KA, H1-4, HIPK2, THOP1, RPL23, DRC4, COPS6, FGF1, CUTA, DAZL, SETX, FSCN1, LRRC14, GRM2, PDE9A, RND1, MRPL24, SNAPC5, EED, RHAG, UCN, STAT1, MAPRE1, RELN, NUP153, CPA4, DAPK3, CLCF1, GOLM1, SYMPK, LAGE3, MFHAS1, COX4I1, VAPA, GTF3C3, CCNB1IP1, CSTF1, ICAM1, HLA-DOA, PCGF2, RABEPK, IL6, PHKG2, SSRP1, MVP, JADE1, CTDSP1, H1-6, TLR5, TUBD1, GLRA1, ESM1, RPL13, AFDN, DCP1A, ITGA5, DIRAS2, GTPBP1, HADHB, KIF4A, NRG1, NUP214, HMGCS1, RBL1, PAX6, MAST1, RPL5, TIMCC, SFPQ, IFRD1, TNFSF14, PODXL2, POLR3G, FBLN1, CCN5, OIP5, ISCU, HNRNPH2, IL32, HOXB6, COX6A1, CEACAM1, DYNLT1, RGS2, PLCD1, NOSIP, GNL2, BECN1, FGL1, MED20, HOXC13, RPRD2, HOXB9, ZFP36L1
Column: srep17386-s2.xls-S4-Unnamed_19
Caption: Supplementary Tables

Genes (120): MLPH, MME, DNAAF5, QPRT, SLC9A8, THNSL1, PIK3CD, GCC1, NDFIP1, MRPL39, GTF3C5, ETFB, FLRT2, CHD8, PEPD, MARCKSL1, DGKZ, TRIM28, FBXW11, ING2, PDZK1IP1, TMEM123, H3C1, PCNP, HK2, TNFSF9, H2BC14, ZNF35, MIPEP, COX17, S100A3, ENTPD5, DARS2, PER1, CXXC1, PPIF, RPL24, HPCA, RBCK1, CEACAM5, ZNF142, ENO3, SORT1, CLCN3, RPL6, LPP, FMOD, MUS81, NCR2, UBE3C, GABRD, SOD3, YARS2, GADD45G, CCN1, TAP1, CUZD1, NUP188, PTBP2, CD28, PRKRA, DPF2, SCP2, JUNB, MYH9, RS1, NUBP1, KIF5C, CXCL8, JCHAIN, IER5, PISD, ITGAL, STC2, IL33, GNG4, TUFM, EXOSC2, MED27, QRICH1, LRRC59, HOXC11, WIPF1, RGS4, NUP50, HRC, POLR3D, INHBE, CASP9, SF3B3, CRK, DICER1, DET1, NUP155, CREB3L2, TRIP4, TRIM46, BID, SASH1, HYOU1, CENPN, HIPK2, XPO1, DMRT1, HSF1, HTR2B, PIH1D1, IP6K2, PAX9, SIPA1, HNRNPA3, EPB41L5, HSF4, EPRS1, DPYSL4, ICAM4, GSK3A, TJP2, HNRNPDL, WDR6
Column: srep17386-s2.xls-S4-Unnamed_20
Caption: Supplementary Tables

Genes (114): KDM1A, DDX11, ROGDI, PARP3, MID1IP1, CHMP4A, KLF1, TFDP1, HARS1, SPAST, POP4, GJA3, CEP55, HOXA2, IVL, BNIP1, PSMA2, CLP1, HSP90AA1, TRADD, YES1, RPL26, MAN2C1, PCSK2, HOXC13, PLSCR4, NUP54, TIMM9, IGF2BP3, TAP2, IKBKE, USP3, H2AP, MRAS, FCHO1, HPCAL4, DDRGK1, GNL3, FOXC1, PBK, SEC14L1, STIL, MRPL4, LHPP, JUND, MAP3K13, IL12A, PITX2, HP1BP3, FBL, SEC23B, IFI27, HTR1E, LASP1, PPP1R2, NEK7, NISCH, FN1, RAB5B, MAT2A, CD80, RGS5, TFAP2A, DNAJB4, ZNF384, PPP2CB, SLC25A3, HNRNPM, MYBPC2, RPLP1, IGHMBP2, PMPCA, LAG3, SNTB1, DSC2, PDCD4, RAB33B, GALNT2, UQCRC2, IL16, FBXO9, UROD, ERBIN, CRKL, USP14, HIGD1A, CEACAM6, CRADD, RBM25, GPATCH4, PTGDS, EIF2AK2, LAMA5, DPP3, CCL2, G3BP2, PILRA, CYB5B, HNRNPL, SMG1, UBE2D4, IARS1, DNM2, DOCK5, SNCA, POLR3B, LPIN1, MTRF1, DNAJC6, FOXD3, UBE2G2, TSFM, KCNK1, MOCS3
Column: srep17386-s2.xls-S4-Unnamed_21
Caption: Supplementary Tables

Genes (110): SLC4A2, USP20, SRC, BNIP3L, ECHS1, CRCT1, FBXO46, PUM1, PRR11, TAPBP, MECOM, CUX1, KRT75, SPG7, IGFBP5, RBMS1, LTA4H, FGD6, GTF3C1, HOXD9, POLRMT, VBP1, DDX51, FZD2, THAP7, RPS25, MDM2, MICA, HSP90AB1, CDC27, ISYNA1, IKZF2, GRM4, ZBTB35, LRCH4, NFATC3, PLEC, TRIM29, POLD3, IRAG2, SUPT3H, DRD3, PRMT1, RPL41, NCOA6, RPP14, TRAF1, SLC29A1, SSNA1, KIRREL1, IFI35, ZNF10, MYH3, EXD3, CISH, UBE2H, EIF3G, ITGB7, IL1R1, NRCAM, LDHA, PPFIBP2, GIN1, KDM4A, DUT, MRPL40, NRAS, GORASP2, CEP135, NOP56, JUP, POLR1D, KIAA0319, CCR1, SMARCC1, VAMP4, HSPA13, DHRS2, FDX1, ZIC4, DCUN1D4, PTPN22, ZNF74, RAB11FIP1, GOLGA3, MYC, LSP1, E2F3, NR3C1, SNRPB, AGO3, FOXG1, MRPS18B, ZNF839, KCNH2, PIKFYVE, CYCS, HSD17B12, HOXD3, MCL1, HSPB1, HOXB13, RPL27, FUT7, PSMA5, CNOT8, RBM42, INHA, DMPK, NUP62
Column: srep17386-s2.xls-S4-Unnamed_22
Caption: Supplementary Tables

Genes (105): DYNC1I2, LRPPRC, HR, MAP7, KISS1, CDK6, MDM4, KIF22, SNRPB2, TCEA1, PTPN6, DKKL1, INTS7, CD44, ETV6, KLF5, MTCH1, UBA1, LHX1, RAB17, MAPKAPK2, KMT2A, RPL27A, EBF2, UBE2Z, NUP98, RPP25, MAGOHB, QRICH1, IFI6, HSPA14, CTSC, MLLT3, SPTA1, MYO5C, ZNF354A, RNGTT, RPS3A, DIAPH1, QTRT1, GEMIN7, DSCC1, REPS1, TBX2, DSG1, STX3, GTF2E1, ZYX, MACROH2A1, MARK4, DAD1, EIF5, SART3, MAPK1IP1L, KLK6, MRPL46, POLR2B, HOXB8, PLK3, MIF, NPPC, EEF1G, MEIS1, NTF3, RPS6KA1, CA2, CKS1B, TRAF2, NFE2L1, RBM47, FKBPL, ELAVL3, TDG, NCS1, PORCN, ICE1, CES1, RAC3, FOXH1, MAP1LC3B, TCHH, FOXL1, MAP4K1, GPC3, PSMD6, HEMK2, DECR1, GUCA1B, TFAP2C, PLXNB2, GOT1, PJA2, F10, THOC1, MAPK11, NUDT3, IL1RN, CSRP2, ICAM5, PRC1, ISL1, TTPAL, GTF3C3, GREM1, VRK3
Column: srep17386-s2.xls-S4-Unnamed_23
Caption: Supplementary Tables

Genes (101): POLD4, MLEC, MDM4, R3HDM1, EIF4E, MS4A1, SPTAN1, GEMIN8, EIF4ENIF1, MAPK9, HTRA1, SHOX2, CKS2, MNT, MTHFSD, DLGAP4, NDUFA8, MINK1, MEIS2, DUSP11, TDP1, RAB8B, IFIH1, TRAF3, EIF5B, SNX5, HAAO, MAPK8IP3, UBOX5, TFEB, POLR2L, RBPMS, HOXC8, GTPBP1, CAPN2, MCAM, RBM15B, ZNF302, KIFAP3, RECQL, SNRNP27, MRPL48, FCHSD2, DNMT3A, RPL28, RALA, TRPM2, NBR1, SELENOT, MMP19, RPS6, ECH1, FOXJ1, DNAJC2, PPIP5K2, NASP, MAGEA6, GJB3, KRT14, CHL1, HINT1, DYNLT3, FOXO3, PTPRC, NUP58, HEATR1, SMARCC2, HSPA1L, MTMR11, THOC5, ELP4, KCNA1, KRT16, MDFI, HSPA2, GDF5, TTF1, PTPRE, MBD1, LRRC47, IFT20, EMX2, ZMPSTE24, NR6A1, MEPCE, CD53, PBX3, PDE6D, CIDEB, USP1, INSIG1, DLX5, NTRK1, HK1, CX3CL1, RUVBL1, RACGAP1, NFKB1, RPP30, KRT10, NFE2L2
Column: srep17386-s2.xls-S4-Unnamed_24
Caption: Supplementary Tables

Genes (97): MBTPS1, HSPA4, ITIH2, H2AC14, FZR1, SPINK1, ELF1, TRA2B, NFYA, CHMP2A, FADD, HMGCR, SPTB, PDE4DIP, HECTD3, HNRNPH1, PURA, TRIM32, REXO4, SCAMP2, NELFA, LYPLA2, MEF2A, TMT1A, KRT18, HSP90AB1, CASP6, GUSB, NSUN5, MAGED2, PDPK1, SPN, NCF4, CD63, EN1, RUVBL2, E4F1, SEMA4A, COLEC12, PAK1IP1, RPP38, EDEM2, EEF1A1, PGGT1B, RPS8, MRPS10, EMX1, TNIP1, NRP2, DSC3, DEDD, IRAK3, KCNJ4, TARBP2, GFI1B, NEUROG2, SIAH2, KRT13, MPG, RPL3, POMP, HCN2, TM9SF4, MSX1, TLR5, PDCD10, IFITM2, RPL29, NUDT1, IFIT1, RFC4, SH2B3, ERH, LAMB1, GTF2B, NXF3, HAGH, CIT, RARB, KCNB1, MEF2D, TRAF3IP2, MAST2, DLX4, ERP44, NEDD4L, PLCG1, PCMT1, PRPF3, IL1A, NLRX1, DYNLRB1, TRAPPC2L, WDTC1, MINPP1, NFIL3, MYL11
Column: srep17386-s2.xls-S4-Unnamed_25
Caption: Supplementary Tables

Genes (97): PDAP1, DHX34, MYO1A, PDE12, PDIA4, PDIA6, PSMA1, ZMYND8, NDUFA7, NOL11, RAPGEF2, SATB1, HEY1, IRF2BP1, RRM2, SRM, PKIG, KRT19, SPDEF, KCNJ15, FBXO34, MRPS11, SIRPA, CASP7, PRPSAP2, SPTBN1, VPS16, LOXL1, MYL12A, NXT1, HSPA8, PCIF1, MTG1, NKX2-2, HNF1A, RPL36, RBM6, CHRNA5, IL7, MKLN1, PIK3CB, HOMER1, TBC1D17, FIBP, EPHX2, SAP130, CEP295, TRIM21, H2BC3, EIF6, XRCC5, CNP, DOK1, SRCAP, MXI1, INHBA, KCNE4, SST, PLCB3, TLK2, HINFP, EEF1G, CSRP1, EEF1A2, MTMR12, HERPUD1, MSL2, NFKBIA, RFXANK, UBAP2L, PREP, KIF25, PRPF6, TRIAP1, EDAR, EPO, UBE2L3, FBXW2, UBE2M, RPL3, MEF2A, NR2C2, HOXC10, TAB1, WIPF2, POLR1C, TRIM37, GGA2, EXO1, CD74, FAM135A, NR3C2, KRT4, CILK1, NPRL3, IFIT3, SLC4A1AP
Column: srep17386-s2.xls-S4-Unnamed_26
Caption: Supplementary Tables

Genes (92): PFAS, TRIM26, TM9SF2, CNTNAP2, HSPA9, VSNL1, UFD1, PSME3, CASP8, PDXK, PTPN7, IGSF1, SYPL1, PLXNB3, TCN2, ERH, FASTKD5, KCNJ6, NPAT, NKX2-8, FUBP3, PAWR, NOL9, FXYD7, MYCBP2, PLAGL2, MTMR14, ZZZ3, TRADD, DNAJB5, MMS19, DNAJC9, EXT2, ZNF133, SHQ1, LETMD1, ITGB5, PSMA7, PPP1R11, GGA3, ERCC1, YOD1, RPL31, TYMS, NAA50, EGR4, PSIP1, PLCG2, MYO9A, DOK3, RRP9, RPL37, HEYL, KDM3A, PIGG, KRT6A, MAGEA12, PCDH17, HGS, THAP10, IGFBP1, RTN2, NADK, NPDC1, HPCAL4, ILF2, MRPS22, PGAM1, IFIT5, RUNX1, EPS8, MAGEC1, PKD2, STAT5A, FIS1, LCMT1, GH1, SND1, NPPC, CPB2, TFF1, ERCC2, NOL8, UBE2L6, RASGRP1, MIER2, CD86, HIVEP1, NFKBIE, REEP5, PSMB1, NUMA1
Column: srep17386-s2.xls-S4-Unnamed_27
Caption: Supplementary Tables

Genes (91): INHA, RANGAP1, ETS1, CREB3L1, PRDX1, ESF1, PRKD2, PGD, HMBS, NT5M, HSD17B14, NOLC1, GPR37L1, ING2, FBXO38, PLOD2, P4HA1, UCHL1, NXF1, MBTPS2, JAM3, MYO1B, EPB41L5, DUSP6, INTS8, COL2A1, TM4SF1, HACD2, NPRL3, NKX2-2, MRPS30, FANCC, RAB11A, OTUB1, WARS1, SUB1, RALGAPB, FUZ, MAGEA3, ZNF337, PLCD1, NDUFS6, DTL, JAG1, KDM3B, RPS15, ADA2, RASSF2, SARAF, GAPDH, TFPT, PGLS, SMARCA4, NPLOC4, RPL32, NTS, NMI, SCG2, STIL, LBP, HSP90B1, LAMP1, RBM25, SPI1, RWDD1, PTK2, TUT1, IFITM1, POU2AF1, FTH1, MED22, STAT5B, TSPAN1, PECAM1, NR4A1, PDE12, TCF7, UQCR10, G6PC1, GNAZ, GOLGA5, ZHX2, MBL2, CFLAR, TFIP11, PRSS23, KRT7, ZNRD2, MYH3, ITGB4, EPHB3
Column: srep17386-s2.xls-S4-Unnamed_28
Caption: Supplementary Tables

Genes (89): TIMELESS, NSL1, MRPS34, VPS72, OXTR, ERBB3, ZNF276, INHBA, RALY, KRT8, NEDD4L, SMAD7, GNAO1, ELN, IPO9, MYO1D, RFC2, NIP7, GLB1, PRKCB, IPO13, PTPN12, PADI2, PTMA, MTTP, TMEM131, CPA4, MSTN, REV3L, NTSR2, EPB42, TOPORS, PHLDA1, TMEM109, FKBP10, PAFAH1B2, PYCR3, OGFOD2, MAP4, NR4A2, FXR2, KCTD5, PARVB, RBM39, TECR, ZSCAN32, TAF1C, PGK1, SAMSN1, TGIF1, POLH, HSPA13, MPDU1, GBP2, RAB11B, TNFRSF10B, UPF2, TOX4, RXRB, RPS16, NKX3-2, YIPF2, PRMT8, MYL2, SYK, HSPH1, PPM1D, PANK4, CEMIP, SEMA3A, LIN37, IFITM3, IRF6, ELK3, KSR1, CTSA, GRK4, LGALS13, FTSJ3, TXNL4A, PITPNB, GRIN1, FBXO4, TSPYL4, GSR, RPL35, EXT1, CLDN11, CLIP2
Column: srep17386-s2.xls-S4-Unnamed_29
Caption: Supplementary Tables

Paper: PMC4671005 (part 3 of 8)
